Paper: PMC12711675
Source: Rummagene, which extracts columns of genes from supplementary tables. Genes are given as human symbols even where the study used another organism, and not in the table's order.

Column: mmc3.xlsx-Table_S2_Correlation_in_oocyte-Gene
Genes (569): ECT2 FERRY3 WDR41 DNAJB7 GMFB ATXN3 NCAPG APBB2 ZNF433 CNOT10 ALG14 MACO1 PSD3 EDF1 CDH3 MIMS1 PPP1R17 TMEM123 MTFR1 NLRC3 TNFSF12-TNFSF13 FMO2 INA DSN1 DRC3 PARPBP RPL10A PLXNA4 MRPL53 MGST3 TOR1A IRAK1 MTRF1 SDHAF2 ICA1L MED11 PEDS1-UBE2V1 DNAAF11 DNAJC2 THOC1 FBXO45 SUPT20H RAD17 MACROH2A1 NR2F1 TC2N UBE2C BAG5 PRDM7 GALNT3 ZNF93 SENP6 CNNM4 TLR5 TDRD7 HIGD2A NOP16 RAP1B MMAA PTPRG SHOC1 FER ZNF723 C3orf38 AP3M1 GLRX2 TMEM208 NDUFAF1 PKP2 SSX2IP UNC50 CIB1 RBM41 JAGN1 ANKRD49 COPZ1 KHDRBS3 KCNK18 OPA1 FASTKD2 RNF7 HACD2 PAPSS2 GPD1 HPS4 RNPC3 UTP15 ADAM17 ERI2 PHC3 ADAMTS9 JPT1 DCT KIAA1143 MAP3K13 JSRP1 CHUK ARFIP1 FOXR1 ZNF561 TTK DDX50 SLC12A6 SUCO CFAP298 DCXR RRAGA RORA PSMD9 FAM120AOS SLU7 CCDC61 LRRIQ1 MRFAP1 OGN MED21 VIM ERBB4 CASKIN2 TCL1B RPGRIP1L DYNAP FCF1 NSUN6 COMMD4 OR5P3 TLR2 RPAP3 NARS1 TAFA1 MTX2 SPMAP2 CTPS2 EMC4 CATSPERB RECQL4 FAM124A ABCE1 RESP18 DENND4A USP47 TBCE CFAP95 INTS7 CXorf38 TXNDC9 APPL1 SVIP USP7 NOL4 RMDN2 ZNF727 CHURC1-FNTB MED10 AMMECR1L UGP2 BLTP3B METTL5 CDCA4 ABCG5 RFX7 POLB KCP EFL1 ARID2 ATP5MC2 CEP120 ZNF662 RLIM LNX1 C3orf49 PITPNB FBXW11 SDAD1 FAM184B RBBP5 UNC93A SCFD1 NUDT2 USP16 HMGB3 CCDC88A ZNF276 GNA13 NRG4 MLF1 CTTNBP2NL N4BP2L2 RASA1 PALLD PTPN13 MGMT UBXN10 LRRC39 CREBL2 MLYCD BUB1 PDCD10 CWF19L2 DSCC1 CSDE1 CENPU CDC42EP3 LSM7 BTG4 RPL36 MRPS30 DESI2 NBN ZNF182 TBC1D23 LRRC1 ELAPOR2 HSPA4L SFR1 KCTD2 MRPL17 PIGY LRPAP1 RAP1A FAM133B ZNF571 P4HA1 ZNF761 LSM1 RPL19 CRBN CRNKL1 CEP162 ADAD1 PPIP5K2 UCMA USP34 CCDC73 RIGI NPC2 PREPL IPO8 PPP1CC BANF1 COX4I1 FA2H ATP10D MYNN AK9 RAD51B COX6A1 GTF2E1 PSMB6 MALRD1 JMY CLDN12 U2AF1L4 URGCP-MRPS24 NMD3 CDK2AP2 RANBP9 SPAG9 SNAPC3 RPLP1 RPRD1A SNU13 MICAL2 SLC25A13 TOMM6 SLC35D1 NDUFA3 VASN GLYATL3 TMEM167A SLC27A2 NOL8 VPS37A RPL26 C18orf32 MYO1D MRE11 SLAIN1 METTL4 VCF1 FRA10AC1 PSMD14 SMIM30 LIN7C FANCM PRDX5 HCFC2 THAP9 TCL1A ZNF829 MITF MSANTD3-TMEFF1 MACC1 DLGAP5 RPS5 ERCC6L GFRA1 CLIP4 GKAP1 XRCC4 CCDC82 HSPA4 RPL17-C18orf32 NUP43 NEBL PAFAH1B3 ZCCHC12 DLX6 NR2C2 PHAX RNF139 TRAPPC3 MRPS25 TMX1 TMEM14C PSMB2 GPSM2 NSA2 RNF157 TMEFF1 SGMS2 MSL2 CENPQ CPM SPC25 TIMMDC1 SYCP2 PIAS1 PPP4R1 PPP1R7 SPDL1 ZWILCH RSL24D1 ARHGAP40 TMEM192 WASHC2A SESN1 FIRRM COMMD8 TRMT2A LCA5L TMEM185A NEMF POLR2F DNTTIP1 NANS ELOVL5 SMCO4 CAPNS1 PICALM RUFY3 ABCC5 ZNF277 SLC8A1 FAM153A COPS4 MOCOS MAP9 RASEF RASGRP3 UBA52 HEXB DSP ANAPC4 PARL TRMT1L TSLIG3B AQR IFT57 CTSV FNTA NPHP1 OAS3 TRARG1 CATSPERE CEP70 CEP20 CNEP1R1 DCUN1D2 ARHGEF26 PSMA5 AGPAT5 FIGLA MNS1 ATP6V1F MIER3 SPCS1 KRR1 NUDT1 NCBP1 C4orf51 KTN1 RALBP1 TIGD1 TERB1 GJC1 UBE2D1 ZNF383 GALNT7 FAM171B RPL5 TMEM256 CCDC142 GFM2 TRAPPC1 NUP155 SOD2 DIAPH2 AKIP1 KRIT1 ENPP2 RPS15 KPNA3 MICU2 BLOC1S1 YME1L1 DHX33 PRKD3 PPP3CA GLMN WDR83OS IL1RAPL1 GTF2H1 ATF6 DDX10 LDOC1 KATNAL1 INTS6 LSMEM1 PRDX2 MTM1 ZC3H14 ZNF765 APRT MRPL43 ABCD3 TOMM70 ETFB TAX1BP1 TMEM218 PRUNE2 SMC1B GNAI3 OR10V1 STXBP3 UBE2B ABCC4 AASDH GOLGA8N TMED5 SSR4 ABCB7 DDX41 COX8A CLASP2 LINS1 PPIL4 SNX16 OGA NSUN7 AKAP19 EIF3K MRPL42 ZNF649 CCSER2 MSH3 HECTD2 KRCC1 HTRA1 NUP205 NYAP2 GPBP1 COPS2 NKX1-2 SUV39H2 INVS SRGAP3 HERC6 CFAP20 AFG1L JAK2 ZCCHC10 REXO2 ETAA1 PMS2 LPXN ACAT1 STAG3 KDM1B RPS19 MYG1 ZNF799 SAYSD1 ARHGEF12 TRIM33 MRPS24 PYURF CUL4B TWSG1 MON2 ZNF597 ZNF484 STRBP CEP43 NME1 PPP1R3D EXO1 AKR1E2 ANK3 ATG5 ZNF260 GPR160 WDR83 DENND1A ATP5MC3 ZNF717 MAF RNF11 ZNF445 CHMP4B OGFOD1 LGI2 MYO16 VPS28 CNIH1 ACTR3 PIK3C3 ZFP1 TNFSF13 RBM26 RBM48 IFI27L1 RARB DNAJC21 OTOGL ZFPM2 XPNPEP3 TEX9 ARID4B MFF ENTR1 NOC3L VIRMA KRTCAP2 GNPAT MRPL49 FBN1 UXT CEPT1 RANGRF RNMT TSLIG3C ATOX1 MRPL34 ZNF655 STAU2 ATOSA GRAMD2B TNFAIP8 HSP90AA1 TSFM GTPBP10 USP44 SMIM7 SLC25A35 TTF1 ALG6 CCNG1 NDUFB9

Column: mmc4.xlsx-Table_S3_Correlation_in_CCs-Gene
Genes (1295): GNS GLB1 HNRNPCL4 TIMM23 CLCA2 COMMD4 TARS3 SNX22 PTRH1 PSMD2 COMMD6 BTD GET3 ME3 TMEM100 BRI3BP OR4L1 PDE6C SLC66A3 RNPEPL1 ZNF564 RSKR ADIRF NDUFB11 GSTT2B WASHC3 EHMT1 CENATAC DOLK UQCRC1 ALDOC EIF2B3 HOXC6 SELENOK BPHL MANBAL SMPD2 LRMDA COQ4 CCBE1 PGR FHL2 PYCARD PLOD2 GSTK1 OR52E6 CMC4 CDH9 P4HA2 H2AJ WDR4 SDHB OR4C5 GORASP2 DEGS2 SLC28A3 CCDC146 CHLSN FAM110C BMAL1 DYNC1I1 ARF5 SLC35G1 ZNF844 VANGL1 IMP4 TINAG SLC6A8 NPTN EIPR1 PIAS4 DPM2 SLC25A39 RNASE3 BCL6 WWC3 AJUBA STC2 RANGRF CYC1 PSMD1 CTSZ FDCSP SCMH1 RPTN CRLS1 CLTRN PRSS23 OR8B4 FOXRED1 MVP MAOA COLEC10 ACOT7 IKBIP MRPL43 ADAM7 CD9 NF2 MPZL1 NME1-NME2 GDF6 ACSM4 CKS2 ERI3 FBXO9 PSMD13 PGK1 SLC22A9 PLSCR4 NRN1 IFI27L2 BTF3 NSFL1C PACSIN2 WARS1 PSMB3 LSM10 HEPH DUSP22 FGF14 OR5D16 RPL32 SLAMF6 UQCC4 PPFIA4 LRRC8D STRAP SLC28A2 SELP PSMB10 OR51F1 KTI12 DAP3 MRPS6 ZNG1B ITM2C GNPDA1 CPS1 TGFBR2 PUF60 DPYSL4 RAB34 ZCCHC3 PIGT ATP6V1H TMX2 CMTR1 ARPP21 GYG1 AKR1B1 CYP4Z1 MEX3D CCT7 STIP1 CCDC34 GNPTG CR2 DPY19L2 AIP SFXN5 BAMBI OR52N4 ATRAID RUVBL1 GGA1 CYP3A5 NICN1 ZBTB18 LRP2 COX6A2 FAF2 EIF3G IMPDH1 ACAD9 ATP5PO PSMA7 TAS2R9 VPS72 OR13C5 HEPHL1 SPTA1 HMGXB3 P2RX4 SLC25A19 FLVCR2 MIF4GD MEPE ITSN1 HPSE OR6M1 FANK1 STAU1 PSME3 G0S2 HPCAL1 TRAFD1 HCCS OR52E8 LPCAT1 PGRMC2 CHCHD6 NEO1 UBL7 HTATIP2 TMEM109 OXNAD1 KLF3 KLHDC8B PFKFB4 CP FAH VEGFA GPX1 SMUG1 UQCRHL RDH10 P2RY11 GYPE PLA2G4A LRP2BP SPC24 TCTN3 VAV3 EGLN1 NPM3 UROS MXD3 NKAIN1 SEC61G RARRES2 OLFML3 NDUFV1 LNPK MRPS15 NTNG1 MED27 ZNF789 SPANXN4 ATP5F1A SLC25A35 TUBG1 TSPAN4 SMIM12 FAM81B WSB1 CEP19 CREBZF ADI1 CRABP2 TMIGD1 GFUS ZNF7 RNF34 GSN ITGB3BP MSMO1 EXOSC4 PCID2 OR52J3 DDX56 TUBA1C MARVELD2 PRR12 DMAC2 VAMP5 GUCY2F GRHPR RRAGD NFKBIZ CHD1 PTPMT1 COPS6 GMNN AIMP2 ZNF804A ANO4 PDZD11 CDK2AP1 MSN PAXX ALKAL2 COPZ1 SIL1 NAT1 RPL24 RTN4IP1 AP1B1 PSEN2 CHKB GOLGA8N FIBP FLVCR1 MED20 TMEM234 TCEAL7 DCC ALDH2 HEBP2 HAO1 GIPC2 PPTC7 PDE1A SNX12 JSRP1 NUP93 SMIM3 OR10K2 DUS2 FIS1 CYP2C19 ICAM3 MROH8 TTC38 NIM1K TMEM218 ARMC12 RAB5C FGG SMCO4 PTDSS1 MROH9 PSMG1 TIMM17B FHL1 NELFCD RAB33A DRG2 CORO6 LDLR MASTL SCO2 COLEC11 OR5B2 C15orf61 IDH3B DPM3 CCN4 RPS19 DEFB126 HMCES OR1D4 ENTPD3 NGRN CALHM6 MAN1B1 AGAP6 GSS SH3GL2 ETFB EPS15L1 VPS25 ACKR3 SLC13A3 LGALS3 S100A13 ZKSCAN7 OR1D5 PNPLA8 LAMA3 GPS1 BAK1 HBE1 AK1 HEXB PDCD2L ZNF836 ABCF2 LRRC17 NOP14 DNASE2B RPN2 PYM1 ST6GALNAC5 AGA ISOC2 TOM1 INSIG2 CCDC61 ALG14 LYG2 ABCB6 EIF6 ZNF239 TLCD3A PRMT3 TSG101 ZNF599 UROD MSMP USP39 PRDM15 PPP1CA RMND5B UGT2A2 NAXE MISFA BBS12 SRSF9 CHCHD3 OR52N5 UBIAD1 EIF3I BCAP31 AP3M2 POLR2E PRCP GTPBP1 CCSAP OR4Q3 TRAPPC6A OR10J4 PDE4DIP DUSP23 B4GALT2 OXLD1 MTFR1L APMAP PRDX2 POLR3H PKIA TUFM TMEM177 CCT5 SLC4A4 TSHZ1 ARID3A NIBAN2 SLC35E1 CCDC71 ERCC1 THOC5 PRMT1 TMEM41B AP2S1 NT5C SRD5A3 STAT4 SPATA21 TMEM45A ZNF667 KARS1 OR52B2 MTO1 ITLN1 PARD6A MAD2L2 OR5D14 TPST2 ADAMTS9 SOX9 PIN4 TMEM263 PDAP1 TIMM44 AURKAIP1 PHF10 RBM8A PYURF DUSP9 FAM153A RRP9 CLK3 UBE2F TRUB2 DHRS12 CYREN STIM1 XRCC6 DNER ACAT2 PALMD ACSM6 TCEA3 KTN1 COQ6 TYW2 ZFP37 RCAN2 POLR2D OVCA2 GCC1 TIMP2 PHLDA2 OR4N5 POLR2L TTC4 DDX41 MAP6D1 SLC7A13 TGM4 SPATS2L GSTT2 RPS14 IZUMO4 BZW2 CCDC74B OST4 FBXO7 UCHL1 PLIN3 PRELID1 OR52E4 WDR54 PIGA KEAP1 NDUFS3 SLC25A36 CIB1 TIMM23B YBX3 H2AC7 BCDIN3D NDUFS8 SVEP1 MT3 MIS18A UQCRH GYPB MAGI1 ZSWIM7 OAZ1 MAST2 ACTR1A TANC2 NDUFA10 TRAF3IP2 SNRNP40 ADAM12 BORCS8 DCAF8 RBM3 MED18 MROH2B UPK3BL1 ARL2 ZNF165 ADSL IER2 PRSS37 MTAP OTUB1 FASTKD4 B3GALT9 ADGRG6 ST7L CANT1 CSDC2 RHOC MED31 TCEAL2 LETM1 GAMT TGS1 ANKRD39 ARHGAP4 KRI1 CHMP6 EMG1 METTL3 CRTAP HOMER1 DFFA DECR2 P4HA1 FERMT1 TOM1L2 CARS2 CEMP1 SUPT3H GDF15 RPL23 SPRY4 GLI3 ITGBL1 PEAK1 AP2A2 B3GAT3 ZNF697 VWA5A OR52N2 NDRG1 TFRC ZFP28 ST7 CTTN EIF2B2 TTC5 SLC16A4 ANKRD40 JAM2 LOX AUP1 FKBP15 MUC19 PHF13 IL12RB2 CLU INSIG1 ZNF608 TRIM24 ERVK3-1 NAPA PGBD2 CLEC5A SMIM24 OR4C15 RPP38 JAGN1 UBE2J2 OSBPL6 TGFBR3 OR8D1 MYD88 IRF3 DDRGK1 MYOZ2 TIGD6 HEXA PARVA DPP3 BEND5 RNF145 INPP1 CITED1 ZNF133 PELI2 DUSP18 VEGFB CIAPIN1 BTRC GC SAP30 TMEM42 CENPX MRPS27 PXK TMED3 CCT3 E2F7 PDPN TMEM106C SMAGP H1-2 DNAJC9 SYNGR2 ADRM1 TKT RAB29 GPC3 GTF3A CMKLR2 BNIP1 TADA3 VASH1 TMCO5A PEX39 RPL41 TMEM97 CIAO1 MRPL41 GRM3 BLVRA ZNF763 UFD1 RAB21 CALM1 GPR108 LSM4 DUSP1 KCP PLIN2 HAO2 PTMA PRR32 PMPCA ACAA1 FLAD1 INPP5K ARMC8 RNMT APLP2 PIGW PBDC1 POFUT3 SLC31A2 ENO2 REEP6 MAGEB3 RPL21 PSPH TPD52L2 ABTB1 HMGCR ACAA2 PGF CYP2C9 RASSF7 PNCK CHCHD5 DNAJA3 OR8D2 HMOX2 PGM1 ACTR10 CNDP2 ZFC3H1 ASAH1 LTAP1 TFPI2 PIGU LHFPL6 ERG28 FUCA2 WDR37 BORCS8-MEF2B TSEN2 AKIRIN2 TOPBP1 ANG C19orf73 PEBP1 ARPC1A MIX23 JUN SOX6 MRPS16 OAT MSI2 OR8H3 CHTOP BNIP3 SLC17A4 VIPAS39 BYSL REEP5 PHB2 ETFDH AHNAK ACAT1 NEDD4L C8A SLC67A1 SLC5A6 SH3YL1 XK ZNF578 SLC7A6OS ATP8A2 OR4C6 DLEC1 TMBIM1 ZNF717 TMEM11 LOXL2 RNPS1 AAR2 SERPINE1 GUSB ASTN1 CTPS1 HDAC1 TTN GCLM OR4A15 MCRIP2 GNG11 PCTP TOR1A TXNL4B MCFD2 TNS3 IFRD2 MUCL1 DPH7 SACK1A TMEM219 WWTR1 CPT1A MCAT LVRN BSG EMC10 TSEN15 TRHR RPS27A UBTD2 TCEAL5 MTCP1 CFAP96 PARP8 ZC2HC1C CTNNBL1 VAPB FGF11 ARHGEF10 ATP6V1F KIF18A RAB7A GPHRB MMP26 BUD23 DESI1 TTC13 ITPA TSPAN7 TAX1BP3 H2BC21 TIMM22 BSCL2 ILK PKP4 HAX1 ZNHIT3 LIN7B CWC15 SPRY1 SMPDL3A NQO2 TBL1X MINDY4B JUND LEPROT ANKRD7 COMMD7 ACOT9 ENTPD5 TRAPPC3L KCNMA1 TYMS TSPAN17 UBXN1 PLA2R1 RCN1 ERBB2 HEBP1 ECHDC2 ADAM21 TXNRD2 DCTN3 TRIM38 ANKMY1 ACTL6A KLF11 ECHS1 GNAT3 SNX1 GATC RUNX1 BLOC1S6 NME1 IDH3A MXI1 CIAO2B TOP6BL RPS29 PNKD TMEM225 WDR55 LYPD8 MARCKS HRNR COMMD5 HACD3 C2CD3 OR2A2 PHF5A MPV17 SHC4 LGR4 OR5AR1 GRB2 MYO18A TSPAN8 FAM162A RHBDD3 SPATA20 COMT HMGN4 ZPR1 POLR1G HMGCS1 RPS21 KLK13 HYKK OR1N2 DCTD GINM1 MRPS25 CYP2C18 PNMA2 ERGIC3 AP2M1 ALG3 OVCH2 ARLN GSTZ1 HK2 MPDU1 CEP295NL RNF148 CSRP2 JDP2 DHX32 RBM19 RFLNA ENPP2 SLC1A1 ZMYND8 TTC17 KRT24 OR4A16 AMDHD2 CAT CDKL5 REL TSPYL5 CEP85 AK4 CA9 C4BPA SNX24 RNASEH2B ZNF747 MRPS12 TWF2 XKR3 HSPA12A PCSK6 SOX15 TRAPPC3 NDUFA11 MUSK SYNGR1 NME2 ZNF43 SNX8 FBL TMEM140 ATP5F1B CCDC159 TPRKB BICDL2 CFAP157 RPP25L DGAT2L6 SAMD12 WDR45 PRKAG1 LIMCH1 NHP2 SLC25A5 CLEC2A RPL22 OR2D2 CYSTM1 AFG3L2 TRMT2B SLC16A12 LSMEM2 ADAT1 OR4S2 RPL36A SPRYD3 DYNC2I2 PQBP1 PPIC INHBA CTSB AAGAB CEBPZOS NTMT1 ASPH TMEM222 WDR77 NRIP1 PPP5C ZNF106 TNFRSF11B ADGRF4 BMX CERT1 MIEN1 CXCR2 ADGRG4 OR4B1 CHID1 HSPBAP1 ANAPC7 PTGS2 PTTG1IP TIMMDC1 EEIG2 TRIM48 WDR25 DSC1 L3HYPDH SNX17 CCDC141 ADISSP DPCD GTF2H2C DHRS7B UPK1A ELMO1 OR9G1 WDR93 ERCC4 OSTF1 PDCD11 TMEM208 CFAP58 SLC1A5 EIF5A2 USH2A TFDP1 GYPA MLIP OR5B17 SLC10A7 SF3B3 AFF3 ADH7 NAMPT CDH17 YARS1 YIF1B TMEM98 TNNC2 FBXO16 TPT1 CNTNAP5 ABHD6 PSME1 INPP4B COG2 MDK HRCT1 ARIH2 PTPN3 GLMP WWOX TLR4 RBFA SUB1 RPL31 SOCS3 SURF2 RPL23A FHIT ATP1B3 PTPN9 PRR16 ATP6AP1 CYB5R1 EWSR1 CSTPP1 XPNPEP3 SNRPB PDCD6 TMEM132C RPS25 NAA10 SZRD1 PIEZO1 PPIB RTCB NAA38 CCN1 COQ2 C22orf39 FGB ERC2 MTG1 SOHLH2 IL1RAPL2 PTPN14 CAV2 ANXA7 GART ZNF395 ANKRD23 SRGN OR13C9 SLC25A25 MLX RGS19 ZNF343 UBE2G1 BRCC3 ATOX1 ANKEF1 NME8 SYBU PTGFR FTCDNL1 PSMB4 OCA2 FAM161A WDR49 PLEKHJ1 PSMD11 SC5D CFLAR TAPBPL EDC3 IFNB1 FSCN3 APEX1 DTYMK GLYAT SNCG SMYD4 FKBP1A DMGDH OR1S2 CLDN3 TALDO1 HMGB1 SMIM29 GLI4 CDK4 C10orf67 DNAJC25 DIPK2A LPCAT3 OR6K3 ERO1A COX5A COL6A5 RPL34 OTOR FPGS CPPED1 CKB MRPL37 TTC19 VPS28 TEK PLAGL1 ZNF81 IFT46 OR13C2 HSD17B10 ANXA2 NMT2 ANXA5 IDI1 HACL1 BTG1 MRPL38 HEPACAM2 PEPD ARF3 UQCR11 SQLE PPP2R5D SESN3 COX4I1 SLC7A6 SRSF8 SLC29A4 TRIM8 LIPM TSPAN31 CYP51A1 GOLGA8A STC1 C6 RABL2B ZNF728 TFR2 CFAP90 DCAF16 MAD2L1 TRIM51 PTP4A1 RER1 AHRR MBNL3 CHGB METTL21A TECR MR1 RNLS SLC30A10 OSGEP CDPF1 GPX4 AKR1C8 PEX19 OR1Q1 MYO16 SNAP47 PSMD8 AMIGO2 BCS1L NLRC5 UQCC1 ATP5IF1 CLTA SPTY2D1 GTF2IRD2 RPL36A-HNRNPH2 DDOST MFGE8 RPS20 DNAJC30 SLC25A20 SDHAF2 IL18 SLC25A13 MBD4 DDX28 RABEPK KDR GBE1 UQCRC2 TST C1S PBX3 PTGR1 TMEM70 HADHA MNMIP1 C12orf57 TXNDC5 LRRC28 KIAA0930 ANKRD22 UVRAG MEAK7 TET1 SLC2A5 HDAC10 MCRS1 AGAP1 CLGN HOOK2 CHCHD4 ZNF485 CERS5 OXA1L WNT2B SLC38A4 COL6A3 GALK2 FKBP1C PSMD9 UHRF2 PATE2 PDK3 CCL28 CD83 RBMS1 WFDC10B MDP1 SIVA1 SDHC CPM CFAP36 LIPH TMEM79 RNASE4 LARP1 OR52R1 PSMC2 ARID5B ATL2 DPH1 BMPR2 IFT27 ANKFN1 FH CISD3 PTPRF PMM1 ATIC DUOX2 GDE1 ARMC7 CES3 SCPEP1 KLHL22 PSMC3 UBE2G2 GINS3 SMDT1 SLC22A25 BOD1 RPL39 ADAM18 MEIS2 TMEM258 CYB561D2
